Paper: PMC5797541
Source: Rummagene, which extracts columns of genes from supplementary tables. Genes are given as human symbols even where the study used another organism, and not in the table's order.

Column: Table_1.xlsx-S1-Supplementary_Table_1_In_this_table_we_list_genes_involved_in_both_autophagy_and_AD_Autophagy-related_columns_are_marked_in_blue_AD-related_columns_are_marked_in_red
Caption: 2012. The genes that are common to both groups’ are summarized in Supplementary Table **S1**  Click here for additional data file
Genes (188): ZDHHC8, BECN1, BNIP3, GOLGA2, FZD5, GBA1, ATP13A2, RRAGD, RAB1A, TCIRG1, LIX1, ATG10, SMURF1, NPC1, C9orf72, INS, NEDD4, FLCN, MAP1LC3A, GAPDH, EP300, CASP3, ITPR1, TP53, ATG5, RAB3GAP1, PIP4K2C, VPS25, TECPR1, KIF25, PIK3CB, LRSAM1, VPS28, VPS13A, SNCA, SNAP29, U2AF2, HTT, STAM, LARS1, TRIM21, TP53INP2, LAMP2, UBQLN2, BOK, CTSK, FYCO1, ADRB2, GFAP, VPS35, HSP90AA1, SLC17A9, VDAC1, MAP1LC3B2, FIS1, NRBP2, UCHL1, MFN1, FEZ1, ACBD5, RALB, ATG12, LZTS1, KDR, PIK3R4, BMF, TP53INP1, CDK5, VPS26A, UBB, CSNK2B, CSNK2A1, TAB2, LRRK2, MTMR3, BCL2, TFEB, CAMKK2, CHMP4B, DNM1L, RNF152, BAD, DEPDC5, RRAGB, FUNDC1, RAB33A, USP13, SREBF1, EXOC1, ATP5IF1, ABL1, TBC1D12, HTR2B, VPS16, PRKACA, CTSD, EXOC8, PIM2, HIF1A, SIRT2, PRKAG1, PLAA, U2AF1, VPS13C, CHMP2A, DRAM1, DAPK1, MCL1, MAPK8, UBA52, HSPA8, LGALS8, TMEM59, GSK3A, CLU, BNIP3L, MAPT, ACTL6A, S100A8, VPS26B, LEPR, RRAGA, UBXN2A, OPTN, FUNDC2, MEFV, WDR81, IFI16, PSEN1, GPSM1, RAB33B, PACS2, EIF4E, TSG101, WDR6, PLK2, USP36, MAP1LC3B, SRC, S100A9, CHMP6, CALCOCO2, RUVBL1, FOXO1, PIP4K2A, USP10, FBXW7, RAB23, ATG7, SIRT1, ILRUN, ELAPOR1, ATM, PINK1, TOMM40, SPTLC2, GABARAPL1, SCOC, TRIM8, UBQLN1, PRKN, SVIP, ITGB4, PIP4K2B, TOMM22, MT3, UBC, TRIM17, ATG4B, ATP6V0A1, TRIM22, WBP11, TOMM20, TRIM5, RAB39B, PLEKHF1, CHMP2B, VPS29, SH3BP4, MTCL2, DYNLL1, NRBF2, DCN, VAMP8, ULK2, VAMP7, FBXL2, POLR3A

Column: Table_1.xlsx-S2-Unnamed_1
Caption: 2012. The genes that are common to both groups’ are summarized in Supplementary Table **S1**  Click here for additional data file
Genes (37): UCHL1, PRKCD, PTEN, PIK3CD, MAPT, ATG7, PIK3CB, BCL2L1, PIK3R3, MAP2K2, PIK3C3, IGF1R, SNCA, ATG3, TSC2, PRKCQ, FOXO1, MAP2K1, PSEN1, PRKAA2, UBQLN1, RRAS2, CTSD, MAPK1, PIK3CA, GFAP, TRAF6, MAPK3, EIF2AK3, AKT1, PIK3R1, STK11, ERN1, BAD, MAP3K7, MTOR, GABARAP
